Source: Rummagene, which extracts columns of genes from supplementary tables. Genes are given as human symbols even where the study used another organism, and not in the table's order.

Genes (18): IL10, MYH9, CXCL12, NCOR2, CCR2, ACSM4, PPP1CA, CUL5, CCL5, CCR5, IDH1, ECI2, PROX1, TSG101, APOBEC3G, CXCR6, IFNG, TRIM5
Column: gb-2013-14-1-201.nxml--Gene_symbol
Caption: Before the first of ten HIV-AIDS genome-wide association studies (GWAS) appeared [**1**]  Candidate AIDS restriction genesCCR5CCR2CCR5PSDF1HLAIL10RANTESKIREOTAXIN-MCP1IFNGCXCR6APOBEC3GDCSIGNTSG101TRIM5CUL5PP1A (cyclophilin A)MYH9mtDNAHCP5PROX1APOBEC 3BPECIACSM4NCOR2IDH1

Paper: PMC3663097
